Paper: PMC10767073
Gene lists read by software from the paper's tables and supplementary files (Rummagene). Names were converted to human gene symbols, whatever the organism studied; row order is not kept.

Column: 41389_2023_504_MOESM1_ESM.docx-0-Gene
Caption: comparative Ct method normalized against human ACTB (β-ACTIN). Primers are listed in Supplementary Table **1**  Supplementary Figures and Materials
Genes (8): ACTB, LCK, NANOG, GRK5, BLK, ERBB3, SOX2, KLF4
